Paper: PMC9434055
Gene lists read by software from the paper's tables and supplementary files (Rummagene). Names were converted to human gene symbols, whatever the organism studied; row order is not kept.

Column: main.nxml--Scenario
Caption: in the analysis for the three main criteria for all scenarios are detailed in **Table 12**  List of the weights for the main criteria for each scenarioS1S2S3S4S5S6S7S8S9S10S11S12S13S14S15S16S17S18S19S20S21S22S23S24S25S26S27S28
Genes (16): RPS25, RPS28, RPS20, RPS23, RPS27, RPS13, RPS21, RPS17, RPS15, RPS26, RPS24, RPS19, PSMD1, RPS5, RPS18, RPS16
